Paper: PMC6721357
Gene lists read by software from the paper's tables and supplementary files (Rummagene). Names were converted to human gene symbols, whatever the organism studied; row order is not kept.

Column: cancers-11-01066.nxml--Protein_Target
Caption: days post transfection using standard Western blotting approaches [29] with the antibodies/dilutions indicted in **Table 1**  List of antibodies employed in Western blot analysesSMC2SMC4NCAPD2NCAPD3NCAPGNCAPG2NCAPHNCAPH2Cyclophilin B
Genes (8): NCAPD2, NCAPD3, NCAPG, NCAPG2, NCAPH, NCAPH2, SMC2, SMC4
